Source: Rummagene, which extracts columns of genes from supplementary tables. Genes are given as human symbols even where the study used another organism, and not in the table's order.

Genes (33): AKT1, APC, AR, ARID1A, ATM, BRAF, BRCA1, BRCA2, CCND1, CCNE1, CDH1, CDK4, CDK6, CDKN2A, EGFR, ERBB2, ESR1, FGFR1, GATA3, GNAS, HRAS, KIT, KRAS, MET, MYC, NF1, PIK3CA, PTEN, RAF1, RB1, RHOA, SMAD4, TP53
Column: 41523_2026_1024_MOESM1_ESM.pdf-1-Gene

Paper: PMC13789876
